Paper: PMC3280884
Source: Rummagene, which extracts columns of genes from supplementary tables. Genes are given as human symbols even where the study used another organism, and not in the table's order.

Column: v1.xml-Table_I-Symbol
Genes (12): DUSP1 PTPN6 ACP3 PTPN1 STAT3 PTPRJ ERBB2 PTPA PTEN DUSP6 DUSP4 DUSP10

Column: v1.xml-Table_I-Synonyms
Genes (10): PTEN PTPRJ ERBB2 DUSP6 PTPA DUSP10 DUSP1 PTPN1 DUSP4 STAT3
